Paper: PMC13781559
Source: Rummagene, which extracts columns of genes from supplementary tables. Genes are given as human symbols even where the study used another organism, and not in the table's order.

Column: mmc1.pdf-19-TEX28; mmc2.pdf-25-TEX28
Genes (6): GOLGA8J, GOLGA8T, SPDYE10, SPDYE11, SPDYE9, TEX28

Column: mmc1.pdf-20-GOLGA8T; mmc2.pdf-26-GOLGA8T
Genes (9): C4A, C4B, FAM90A13, FAM90A15, FAM90A20, FAM90A3, FAM90A5, NBPF20, TMEM168

Column: mmc1.pdf-21-TMEM168; mmc2.pdf-27-TMEM168
Genes (6): CT45A7, CT45A8, CT45A9, DDTL, GSTT2B, TMEM168

Column: mmc1.pdf-23-GSTM1; mmc2.pdf-29-GSTM1
Genes (7): ANKRD30A, FCGBP, GSTM1, GSTM2, HRNR, MUC6, TMSB15C

Column: mmc1.pdf-27-Cell_Type; mmc2.pdf-33-Cell_Type
Genes (8): ATP6V1D, DTNBP1, GSTT2B, HRNR, JARID2, RYBP, TMEM168, TYW1B

Column: mmc1.pdf-27-Gene; mmc2.pdf-33-Gene
Genes (12): ASTN2, ATP6V1D, DTNBP1, GSTM2, GSTT2B, JARID2, MUC6, NBPF20, RYBP, TMEM168, ZDHHC11B, ZNF124

Column: mmc1.pdf-28-Unnamed_0; mmc2.pdf-34-Unnamed_0
Genes (5): DTNBP1, GSTT2B, RYBP, TPPP, ZNF91

Column: mmc1.pdf-28-ZDHHC11B; mmc2.pdf-34-ZDHHC11B
Genes (10): ATP6V1D, DTNBP1, GSTM2, GSTT2B, JARID2, MUC6, NBPF20, RYBP, ZNF124, ZNF641

Column: mmc2.pdf-2-Unnamed_3
Genes (6): DMBT1, EPPK1, MAGEA4, METTL21C, ZNF641, ZNF91
